Source: Rummagene, which extracts columns of genes from supplementary tables. Genes are given as human symbols even where the study used another organism, and not in the table's order.

Genes (18): YTHDC1, GADD45B, METTL4, CCND2, YTHDF2, METTL3, IL6, ALKBH5, VEGFA, GAPDH, FTO, E2F1, MMP1, YTHDC2, YTHDF1, VIRMA, WTAP, METTL14
Column: FSN3-12-9238-s001.docx-0-Supplementary_Table_1_Gene_specific_primer_sequences

Paper: PMC11606896
